Paper: PMC10768331
Source: Rummagene, which extracts columns of genes from supplementary tables. Genes are given as human symbols even where the study used another organism, and not in the table's order.

Column: 12967_2023_4815_MOESM3_ESM.xlsx-Table_S1-VARIABLE
Caption: only related to survival but also significantly different and devoid of collinearity (Additional file **3**)  Additional file 3: Antibodies, Primers, and Tissue Sample Information
Genes (5): LUM, SDC1, TIMP3, VEGFA, WNT7B

Column: 12967_2023_4815_MOESM3_ESM.xlsx-Table_S3-Unnamed_0
Caption: only related to survival but also significantly different and devoid of collinearity (Additional file **3**)  Additional file 3: Antibodies, Primers, and Tissue Sample Information
Genes (7): CCND1, COL1A2, LUM, SDC1, TIMP3, VEGFA, WNT7B
